Source: Rummagene, which extracts columns of genes from supplementary tables. Genes are given as human symbols even where the study used another organism, and not in the table's order.

Genes (13): ANGPTL4, CD36, FAS, G6PC1, GYS2, INSR, LPL, PCK1, PIK3CG, PNPLA2, PRKAA1, PRKAA2, RBFOX1
Column: 40104_2021_581_MOESM1_ESM.docx-3-Target_gene
Caption: pigs in the FA and GF groups were hand-fed 60Co-γ-irradiated sterile milk powder (Table **S1**)  Additional file 1 : Table S1. Ingredient composition of the milk powder (as-fed basis). Table S2. Ingredient composition of the basal diet (as-fed basis). Table S3. Infusion volume of sterile saline or SCFAs mixture for each pig per day. Table S4. Primer sequences used for real-time quantitative PCR

Paper: PMC8101156
